Paper: PMC6009061
Gene lists read by software from the paper's tables and supplementary files (Rummagene). Names were converted to human gene symbols, whatever the organism studied; row order is not kept.

Column: 13058_2018_990_MOESM5_ESM.docx-0-Unnamed_0
Caption: obtained when a macrophage signature comprising a subset of eight widely used markers (CD14, CD10**5**)  Table S3 mRNAs modulated in an ID4-dependent manner in differentiated HL60 cells cultured with conditioned medium from control (CM EV) or ID4-overexpressing (CM ID4) MDA-MB-468 cells. The presence of HIF-1 consensus sequences on promoters was evaluated using the LASAGNA-Search web tool (http://biogrid-lasagna.engr.uconn.edu/lasagna_search/). The presence of putative binding sites for miR-107, miR-15b and miR-195 on 3′-UTR or coding (CDS) sequences of mRNAs was evaluated using the miRWalk analysis tool (http://zmf.umm.uni-heidelberg.de/apps/zmf/mirwalk2/) by selecting the following databases: (1) 3′-UTR analysis = miRWalk, miRanda, miRDB, miRNAMap, Pictar2, RNA22, RNAhybrid, TargetScan; and (2) CDS analysis = miRWalk, miRanda, RNA22, RNAhybrid, TargetScan. (DOCX 22 kb)
Genes (10): ANGPTL4, VEGFB, EDIL3, NRP2, FN1, PRL, MDK, VASH1, GRN, EPHB2
